Paper: PMC4729478
Source: Rummagene, which extracts columns of genes from supplementary tables. Genes are given as human symbols even where the study used another organism, and not in the table's order.

Column: pone.0147677.s002.docx-0-AARS
Caption: This targeted sequencing panel also covers other 60 genes associated with inherited peripheral neuropathies (**S1 Table**)  The list of the genes covered by the targeted sequencing panel in the study.(DOCX)  Click here for additional data file
Genes (18): AIFM1, ATP7A, BICD2, BSCL2, CTDP1, DCTN1, DHTKD1, DNM2, DYNC1H1, EGR2, FBLN5, FGD4, FIG4, GDAP1, GNB4, HARS1, HINT1, HK1

Column: pone.0147677.s002.docx-0-HSPB1
Genes (18): HSPB3, HSPB8, IGHMBP2, INF2, KARS1, KIF5A, LITAF, LMNA, LRSAM1, MED25, MFN2, MPZ, MT-ATP6, MTMR2, MYH14, NDRG1, NEFL, PDK3

Column: pone.0147677.s002.docx-0-PLEKHG5
Genes (17): PMP22, PRPS1, PRX, REEP1, SBF1, SETX, SH3TC2, SLC5A7, SOX10, SPTLC1, SPTLC2, SURF1, TFG, TRIM2, TRPV4, TTR, YARS1
